Gene lists read by software from the paper's tables and supplementary files (Rummagene). Names were converted to human gene symbols, whatever the organism studied; row order is not kept.

Genes (11): NR4A2, BRD4, MED12L, FBXO40, EXOC3, CADPS, TSPAN17, CMPK2, KLF16, HCN1, GRIK2
Column: v1.xml-Table_1-Sequence_to_Analyze_5_-3

Paper: PMC10032331
